Paper: PMC12225944
Source: Rummagene, which extracts columns of genes from supplementary tables. Genes are given as human symbols even where the study used another organism, and not in the table's order.

Column: mmc3.docx-0-Gene_symbol
Genes (17): ATP6V0B, BLOC1S1, DDX60, DHRS2, ERGIC1, HSPA1A, HSPA1B, HSPA6, HSPE1, IFIT1, NMI, QRFPR, RSAD2, TELO2, TTR, UBE2E3, ZNF407
